Source: Rummagene, which extracts columns of genes from supplementary tables. Genes are given as human symbols even where the study used another organism, and not in the table's order.

Genes (7): CPSF3, ELAC1, ETHE1, HAGH, LACTB2, MBLAC1, PNKD
Column: pnas.2320611121.sapp.pdf-0-MBL_name

Paper: PMC11441482
